Paper: PMC13769061
Gene lists read by software from the paper's tables and supplementary files (Rummagene). Names were converted to human gene symbols, whatever the organism studied; row order is not kept.

Column: v1.xml-Table_1-Enzyme_Name
Genes (5): FTO, METTL3, NAT10, NSUN2, YTHDF2
